Source: Rummagene, which extracts columns of genes from supplementary tables. Genes are given as human symbols even where the study used another organism, and not in the table's order.

Genes (642): A1BG, ABHD15, ABI2, ACTN4, ADA, ADA2, ADAM19, ADGRG5, ADI1, AEBP1, AFF3, AGPAT5, AHCY, AHI1, AKR7A2, ALG2, ALOX5AP, AMIGO3, ANKRD11, ANKRD53, AP3S1, APBB1IP, APEX1, APP, APPL1, AREG, ARF1, ARHGAP27, ARHGAP5, ARHGAP9, ARID1B, ARID2, ARL4C, ARMC10, ARMH1, ARPC1B, ASIP, ASPH, ATF5, ATG101, ATP13A2, ATP5F1A, ATP5F1E, ATP5MC1, ATP5MG, ATP5MJ, ATP6V0B, B4GALT1, BACC1, BAG1, BAIAP2, BANP, BCL11A, BCL2L11, BCL7A, BID, BIN1, BLNK, BMF, BRD2, C12orf75, C1QBP, CADM4, CANX, CARD11, CAT, CBFA2T3, CBX6, CCDC186, CCDC28B, CCDC50, CCDC57, CCDC69, CCDC88A, CCR2, CD164, CD2AP, CD320, CD36, CD4, CD74, CDCA7L, CDH23, CDK2AP2, CDKN1A, CDKN2D, CDYL, CERS6, CFAP119, CFAP410, CHAF1A, CHAMP1, CHCHD2, CHD9, CHML, CHPF, CIAO2A, CIB2, CLEC4C, CLIC3, CLINT1, CLN8, CMTM3, CNDP2, CNP, CNPY3, COBLL1, COMMD6, COMT, COPE, CORO1C, COX5A, COX7A2L, CPLX1, CPNE3, CREB3L2, CRYM, CSF2RA, CSF2RB, CTNS, CTSB, CTSC, CUEDC1, CUX1, CUX2, CXCR3, CXCR4, CXXC5, CYB561A3, CYBA, CYFIP2, CYRIB, CYSLTR1, CYSTM1, CYTH4, DAAM1, DAB2, DBI, DBNL, DCK, DCPS, DDAH2, DDIT4, DDX17, DERL3, DHTKD1, DNAJB11, DNAJC4, DNAJC7, DNASE1L3, DPYSL2, DRD4, DSTN, DUSP22, DUSP5, EDEM1, EDF1, EEF1B2, EEF1G, EGLN3, EI24, EIF2AK4, EIF3F, EIF3L, EIF4A3, ENDOG, ENPP2, EPHA2, EPHB1, ERCC1, ERGIC3, ERP29, ETV6, EZR, FAABTP, FAAH, FAAP20, FADS1, FBL, FBXW5, FCER1A, FCHSD2, FERMT3, FEZ2, FKBP2, FLNB, FLT3, FUT7, FUZ, FYTTD1, GABARAP, GABARAPL2, GAPT, GAS6, GGA2, GGNBP2, GLIPR1, GLT1D1, GNA15, GNAS, GNB1, GNG7, GNL3, GPAA1, GPM6B, GPR183, GPX1, GRN, GRSF1, GTF2A2, GTPBP6, GUK1, GZMB, H1-10, H2AZ2, H2BC12, HADH, HERPUD1, HIGD1A, HINT1, HINT2, HLA-DMA, HLA-DMB, HLA-DQA2, HM13, HMGA1, HMGN1, HNRNPD, HS3ST3B1, HSP90B1, HYOU1, IDH3A, IFNAR2, IGF2R, IGFLR1, IL16, IL3RA, INPP4A, INSYN2A, IRF2BP2, IRF2BPL, IRF4, IRF7, IRF8, ITGAE, ITM2C, IVD, JAML, JTB, JUND, KCNA5, KCNK17, KCTD5, KDELR2, KIRREL3, KLF13, KRT10, KRT5, LAIR1, LAMP5, LAP3, LCNL1, LDLRAD4, LGMN, LILRA4, LILRB4, LIME1, LIMK2, LRRC26, LSM1, LSM10, LSM5, LSP1, LTB, LTK, LYN, MAD2L2, MAGED1, MAN1A1, MAN2B1, MANF, MAP1A, MAP2K3, MAP2K6, MAP3K2, MAP4K1, MAP4K4, MAPKAPK2, MARCHF9, MARCKSL1, MCM5, MCOLN2, MCTS1, MDFIC, MDM4, MED13L, MED26, MEF2C, MGLL, MGST2, MIB2, MIDEAS, MIF4GD, MIIP, MILR1, MKKS, MLEC, MLF2, MPEG1, MPZL1, MRPL36, MRPL53, MRPL57, MRPS6, MS4A6A, MTDH, MTMR1, MX1, MXD4, MYBL2, MYCL, MYDGF, MYL12A, MZB1, N4BP2, N4BP2L1, NACA, NADK, NAPA, NBDY, NDRG1, NDUFA7, NDUFB11, NECTIN1, NEK8, NGLY1, NHP2, NIBAN3, NIPA2, NME4, NOPCHAP1, NPC2, NR3C1, NR4A3, NRDC, NREP, NRP1, NUCB2, NUDT1, NUDT22, NUDT5, NUP210, OCIAD2, ODC1, OFD1, OGT, OPN3, OST4, OSTC, OTULINL, P2RY14, P2RY6, P4HB, PACSIN1, PAIP1, PALD1, PARK7, PARP10, PARVB, PAXX, PBX2, PDIA4, PFKFB2, PHB1, PHEX, PHPT1, PHYKPL, PI4KA, PIK3AP1, PIK3CG, PIM2, PLAAT3, PLAC8, PLD4, PLEK, PLEKHO1, PLP2, PLVAP, PLXNA4, PMAIP1, PMEPA1, PNISR, PNOC, POLB, POLR2A, PPIB, PPM1G, PPM1J, PPM1K, PPP1R14A, PPP1R14B, PPP1R15A, PPP6R1, PRKCB, PRKCD, PRMT9, PROC, PRXL2A, PSENEN, PSMA2, PSMB4, PTBP3, PTCRA, PTGDS, PTMS, PTPMT1, PTPN1, PTPRE, PTPRS, PTRHD1, PYCARD, RAB11FIP1, RASA4, RASD1, RASSF2, RBX1, RELL1, REPIN1, RFTN1, RIPOR1, RNASE6, RNASEH2B, RNASET2, RNF11, RNF126, RNF130, RNF5, RPL10A, RPL15, RPL22, RPL22L1, RPL23, RPL3, RPL37A, RPL4, RPL6, RPL7A, RPL9, RPLP0, RPS11, RPS12, RPS13, RPS16, RPS2, RPS23, RPS28, RPS3A, RPS4X, RPS5, RPS6KA2, RPS6KA4, RPS8, RPS9, RRAGC, RRBP1, RRP7A, RUBCN, RUBCNL, RUNX2, SCAF11, SCAMP4, SCAMP5, SCARB2, SCN9A, SCRN1, SCT, SDHAF3, SEC11C, SEC61B, SEC61G, SEL1L3, SELENOF, SELENOH, SELENOS, SELL, SELPLG, SEMA7A, SEPHS1, SEPTIN1, SEPTIN6, SEPTIN9, SERINC2, SERPINF1, SERPINF2, SERTAD2, SFT2D1, SGSM3, SH2B3, SH2D3C, SH3KBP1, SH3TC1, SHD, SIDT1, SIK1, SINHCAF, SIT1, SIVA1, SKAP2, SKIC3, SLA2, SLAMF7, SLC15A4, SLC20A1, SLC25A5, SLC2A1, SLC2A8, SLC30A5, SLC32A1, SLC35F3, SLC35H1, SLC38A1, SLC39A6, SLC44A2, SLC66A2, SLC7A11, SLC7A5, SLC9A7, SMARCB1, SMC6, SMIM14, SMIM19, SMIM3, SMIM5, SMPD3, SNCA, SND1, SNRNP25, SNRPE, SNX3, SNX9, SOX4, SPCS1, SPCS3, SPIB, SPINT2, SPNS3, SRP14, SRP72, SRPX, SRSF6, SRSF9, SSR1, SSR3, SSR4, ST14, ST3GAL2, ST3GAL4, ST6GALNAC4, STAT1, STMN1, STX7, SUB1, SULF2, SUMO3, SUSD1, SVIP, SYK, SYNGR2, TACC1, TAGLN2, TAMALIN, TAP1, TASL, TATDN3, TBC1D4, TBC1D8, TCF4, TCL1A, TDG, TEX2, TGFBI, TGFBR2, THBD, THEMIS2, TIMM13, TLR7, TLR9, TM9SF2, TM9SF3, TMED10, TMEM109, TMEM141, TMEM14B, TMEM258, TMEM8B, TMIGD2, TMX1, TNFRSF21, TNNI2, TOX2, TP53I11, TP53I13, TPM2, TPP1, TRABD, TRAF4, TRAM1, TRIM22, TSEN34, TSPAN13, TSPAN3, TSPYL2, TTC3, TTC39A, TUBB6, TXN, UBE2D2, UBE2E2, UBE2E3, UBE2J1, UBL7, UCP2, UGCG, UNC93B1, USF2, UVRAG, UXT, VAMP8, VASH2, VEGFB, VEZF1, VIPR2, VMA21, WDFY4, WNT10A, XBP1, YPEL5, ZDHHC17, ZDHHC24, ZDHHC4, ZFAT, ZNF706
Column: NIHMS1624031-supplement-1624031_Supp_Tab4.xlsx-Cluster_49-Plasmacytoid_Dendritic
Caption: SCN7A and glutamate receptor GRIA1 suggest alveolar fibroblasts are excitable cells with glutamatergic input (**Supplementary Table 4**)

Genes (402): ACTB, ACTG1, ACTN1, ACTR3, ADAM19, ADAM8, AHNAK, ALCAM, ALDH2, ANKRD22, ANPEP, ANTXR2, ANXA2, AREG, ARF5, ARHGAP31, ARHGAP5, ASAP1, ATF3, ATF4, ATF5, ATG3, ATOX1, ATP1A1, ATP1B3, ATP2B1, AXL, B3GNT7, BASP1, BATF3, BAZ1A, BCL2A1, BCL2L11, BCL2L14, BID, BIRC3, BTLA, C1orf54, CADM1, CAMK1D, CBX6, CCDC88A, CCL17, CCL19, CCL22, CCND1, CCR7, CD1A, CD1B, CD1C, CD1E, CD207, CD40, CD58, CD74, CD80, CD83, CD86, CDC37, CDKN1A, CEBPD, CERS6, CFLAR, CHMP4B, CKB, CLEC10A, CLEC7A, CLEC9A, CLIC2, CMTM6, CNDP2, CNN2, CNPPD1, COTL1, COX5A, COXFA4L3, CPNE3, CPVL, CRIP1, CRIP2, CSF2RA, CST3, CST7, CTNNA1, CTSH, CTSZ, CTTNBP2NL, CXCL16, CXCL8, CXCL9, CYB5R3, CYP2S1, CYRIA, CYRIB, CYSTM1, DAPP1, DBI, DBN1, DDAH2, DLGAP4, DNAJC15, DNASE1L3, DPYSL2, DSE, DUSP4, DUSP5, DYNC1LI1, EBI3, EGLN3, EIF1, EIF6, EMP3, ENO1, ENPP1, ENSA, ENTPD1, EPSTI1, ETS2, ETV3, ETV6, EZR, F11R, FBXO27, FCER1A, FCGR2B, FGL2, FILIP1L, FLOT1, FLT3, FMNL1, FNBP1, FPR3, FSCN1, FTH1, FUT7, G0S2, GABARAPL2, GADD45A, GAPDH, GAS6, GBP1, GDI2, GK, GLA, GNA15, GNB2, GNB4, GNG5, GPR132, GPR137B, GPR183, GPX1, GPX4, GRAMD1A, GRINA, GRSF1, GSN, GSTP1, HAPLN3, HAVCR2, HCK, HINT1, HLA-DMA, HLA-DMB, HLA-DOA, HLA-DOB, HLA-DPA1, HLA-DPB1, HLA-DQA1, HLA-DQA2, HLA-DQB1, HLA-DQB2, HLA-DRA, HLA-DRB1, HLA-DRB5, HMGA1, HOMER2, HPS5, HSPA8, ICAM1, IDO1, IER3, IER5, IFI30, IFT20, IGFLR1, IL13RA1, IL1B, IL1R2, IL1RN, IL4I1, IL7R, INHBA, IRF4, IRF8, JARID2, KCNK6, KIF2A, KLF4, KLF6, KYNU, LAD1, LAMP3, LAP3, LCP1, LDHA, LDLRAD4, LGALS1, LGALS2, LGALS9, LITAF, LMNA, LRRFIP2, LSP1, LY75, MACROH2A1, MAFF, MAN2B1, MAP2K1, MAP3K13, MARCKS, MARCKSL1, MCM5, MCOLN2, MGLL, MREG, MS4A6A, MT1X, MT2A, MTDH, MTHFD2, MVP, MYL6, N4BP2L1, NAAA, NABP1, NAP1L1, NAV1, NCCRP1, NDRG2, NDUFV2, NECTIN2, NEK6, NET1, NFKB1, NFKB2, NIBAN1, NINJ1, NLRP3, NOPCHAP1, NR4A3, NRP2, NUB1, OGFRL1, P2RY6, PABPC1, PDE4A, PDLIM7, PEA15, PFN1, PHLDA2, PICALM, PIM3, PKIB, PKM, PLAUR, PLEK, PLEKHO1, PLSCR1, PMAIP1, PNMA1, PNRC1, POGLUT1, PPA1, PPIF, PPP1R14A, PPT1, PRCP, PRMT9, PSME2, PTGES2, PTMS, PTPN1, PTPRE, PXDC1, QPCT, RAB10, RAB11FIP1, RAB31, RAB32, RAB7A, RAB7B, RAB8B, RAB9A, RAC1, RALA, RAMP1, RAPGEF1, RASSF2, RASSF4, REL, RELB, REPIN1, RFTN1, RGCC, RGS1, RGS10, RHOC, RHOF, RIPK2, RNASE6, RNF145, RNH1, RUBCNL, S100A10, S100B, SAT1, SCARF1, SCO2, SDC2, SEC61B, SERPINB1, SERPINB9, SERPINF1, SERPINF2, SGK1, SHTN1, SIAH2, SINHCAF, SLAMF7, SLAMF8, SLC16A3, SLC25A25, SLC25A6, SLC31A2, SLC7A11, SMCO4, SNX3, SNX8, SOD2, SPI1, SPINT2, SRGAP2B, ST3GAL5, ST8SIA4, SUB1, SULF2, SYNGR2, TACSTD2, TAGLN2, TAP1, TAP2, TAPBP, TBC1D4, TBC1D8, TIMP1, TMEM14C, TMEM176A, TMEM176B, TMEM97, TMSB10, TMSB4X, TNFAIP2, TNFAIP8, TNFRSF18, TNFRSF4, TNFSF13B, TNIP1, TNIP2, TOMM34, TOR3A, TPM3, TPM4, TRADD, TRAF1, TRIB1, TRIP10, TSPAN33, TUBA1C, TUBB6, TVP23A, TWF2, TXN, TYMP, UBD, UBE2A, UBE2F, USP12, VAC14, VASP, VDAC1, VDAC2, VIM, VMO1, VOPP1, WARS1, WDFY4, YPEL5, YWHAH, ZFAND5, ZNF366, ZNG1E
Column: NIHMS1624031-supplement-1624031_Supp_Tab4.xlsx-Cluster_50-Myeloid_Dendritic_Type_1
Caption: SCN7A and glutamate receptor GRIA1 suggest alveolar fibroblasts are excitable cells with glutamatergic input (**Supplementary Table 4**)

Genes (272): ACTB, ACTG1, ADAM28, ADAM8, ADISSP, AHR, AIF1, ALCAM, ALDH2, ANXA2, AP1S2, AP2S1, APEX1, AREG, ARF3, ARF5, ARPC1B, ARPC3, ATF3, ATG3, ATP2B1, ATP5F1B, AXL, B3GNT5, BASP1, BTF3, C1orf162, C1orf54, CACNA2D3, CALHM6, CALM2, CAT, CCDC88A, CCL17, CCR6, CD1A, CD1B, CD1C, CD1D, CD1E, CD33, CD4, CD74, CD86, CDKN1A, CEBPD, CFP, CHMP1B, CIITA, CKLF, CLDN1, CLEC10A, CLEC4A, CLEC5A, CLEC7A, CLIC2, CMTM6, CNPY3, COTL1, COX5A, COXFA4L3, CPVL, CSF1R, CSF2RA, CST3, CTSH, CTSZ, CXCL16, CYRIB, DBI, DDAH2, DPYSL2, DUSP23, EIF2AK4, EIF3K, EIF3L, EIF4EBP1, EMP1, ENHO, ENO1, ENTPD1, EPSTI1, ETS2, ETV6, FCER1A, FCGR2A, FCGR2B, FCGRT, FES, FGL2, FILIP1L, FKBP1A, FPR3, FUOM, GABARAP, GAPDH, GAS6, GDI2, GGTA1, GLIPR1, GNAI2, GNAQ, GPAT3, GPR183, GPX1, GRN, GSN, GSTP1, HAVCR2, HBB, HBEGF, HERPUD1, HLA-DMA, HLA-DMB, HLA-DOA, HLA-DPA1, HLA-DPB1, HLA-DQA1, HLA-DQA2, HLA-DQB1, HLA-DQB2, HLA-DRA, HLA-DRB1, HLA-DRB5, HMGA1, HMGN1, IFI30, IFNGR1, IFT20, IGFLR1, IGSF6, IL13RA1, IL18, IL1R2, IMPA2, INSIG1, ITGB2, JAML, KCNK6, KCTD12, KLF4, LAMTOR2, LAP3, LDHA, LGALS1, LGALS2, LGALS9, LILRB3, LILRB4, LIMS1, LRRFIP1, LSP1, LST1, LY86, LYZ, MACROH2A1, MAN2B1, MARCHF1, MARCKSL1, MAT2A, MBOAT7, MCL1, MEF2C, MGST2, MNDA, MRC1, MS4A6A, MTDH, NAGK, NDRG2, NDUFS8, NECTIN2, NLRP3, NOPCHAP1, NPC2, NR4A3, OPN3, OTULINL, OXA1L, P2RY13, P2RY14, PABPC1, PAK1, PALD1, PARVG, PEA15, PGLS, PICALM, PID1, PILRA, PKIB, PKM, PLAUR, PLD4, PLEK2, PLEKHO1, PLSCR1, PLXDC2, PON2, PPA1, PPP1R14A, PPT1, PRCP, PRMT9, PSME2, PTAFR, PTMS, PTPRE, PTRHD1, PYCARD, RAB11FIP1, RAB31, RAB32, RAC1, RALA, RASSF4, RBPJ, RGCC, RGS10, RIPK2, RNASE6, RNASET2, RNF130, RNH1, RPS24, RTN1, S100A10, S100B, SAMHD1, SDS, SEMA4A, SERPINF1, SGK1, SH3BGRL3, SLAMF8, SLC16A3, SLC25A3, SLC25A5, SLC25A6, SLC31A2, SLC8A1, SMCO4, SNX3, SNX8, SPI1, SPINT2, SRGAP2B, SSR1, ST14, SYNGR2, TAGLN2, TASL, TGFBI, THEMIS2, TMEM109, TMEM14C, TMEM176B, TMEM273, TMSB10, TNFSF13B, TOB1, TPI1, TWF2, TYMP, UBE2E2, VDAC1, VDR, VIM, VSIG4, YIF1B, YWHAH, ZNF385A
Column: NIHMS1624031-supplement-1624031_Supp_Tab4.xlsx-Cluster_51-Myeloid_Dendritic_Type_2
Caption: SCN7A and glutamate receptor GRIA1 suggest alveolar fibroblasts are excitable cells with glutamatergic input (**Supplementary Table 4**)

Genes (2140): ABCA13, ABCA3, ABCA7, ABCB4, ABCD3, ABCD4, ABHD12, ABHD6, ABI3, ABL1, ABL2, ABRAXAS2, ACAT2, ACER3, ACO2, ACOT7, ACOX3, ACP3, ACP5, ACSF2, ACSM5, ACTG1, ACTN1, ACTR1B, ACTR3B, ACY3, ADA2, ADAM10, ADAM19, ADAM8, ADAP2, ADGRD1, ADGRE5, ADGRG6, ADGRL1, ADGRV1, ADH5, ADISSP, ADORA2B, ADPRH, AEN, AFDN, AFG1L, AFTPH, AGAP3, AGFG1, AGO2, AGPAT3, AHCY, AHI1, AKAP9, AKR1B1, AKT1S1, ALCAM, ALDH16A1, ALDH2, ALDH3B1, ALG3, ALG9, ALK, ALKBH7, ALOX5AP, ALPK2, AMDHD1, AMPD3, AMT, ANAPC11, ANKLE2, ANKRD22, ANKRD37, ANKRD54, ANO10, ANP32B, ANPEP, ANTKMT, ANXA2, ANXA5, ANXA6, AP1M1, AP1S2, AP1S3, AP2A1, AP2S1, AP3M1, AP3S2, APEX2, APH1A, APOBR, APOL4, APOOL, ARAF, AREG, ARF3, ARF5, ARFIP1, ARG1, ARGLU1, ARHGAP20, ARHGAP22, ARHGEF10L, ARHGEF7, ARID1A, ARL2, ARL3, ARL4A, ARL4D, ARL6IP5, ARL8A, ARMCX3, ARMCX6, ARNT, ARPC3, ARPC4, ARPC5, ARRB2, ARRDC1, ARRDC3, ARSB, ARSD, ASAP1, ASH2L, ASPM, ASPSCR1, ASRGL1, ATAD2, ATF3, ATF4, ATF7IP2, ATL2, ATL3, ATOSA, ATOSB, ATOX1, ATP10D, ATP11C, ATP1B1, ATP1B3, ATP2A3, ATP2B1, ATP2B4, ATP2C1, ATP2C2, ATP5F1C, ATP5F1D, ATP5MC2, ATP6AP1, ATP6V0B, ATP6V0D1, ATP6V0E1, ATP6V1D, ATP6V1E1, ATP7A, ATP8B1, ATP8B4, ATPAF2, ATR, ATXN10, AVIL, AVPI1, AXL, B3GNT7, B3GNT9, BACH1, BAD, BAG5, BARD1, BATF3, BAZ1A, BAZ1B, BBC3, BBLN, BCAR3, BCKDHB, BCKDK, BCL2L13, BCL7A, BCLAF1, BCLAF1P2, BCO2, BCOR, BCORL1, BCS1L, BEND5, BHLHE40, BID, BIK, BIRC5, BLTP3B, BLVRA, BNIP3L, BOLA1, BORCS7, BPI, BPTF, BRD7, BRF2, BRI3BP, BRPF3, BST2, BTBD19, BTBD6, BTF3, BTN2A1, BUB1, BZW1, C17orf100, C17orf67, C19orf47, C19orf73, C1QA, C1QTNF3, C1orf162, C1orf216, C1orf35, C1orf54, C21orf58, C2CD5, C3AR1, C5, C5orf34, CA11, CA2, CABIN1, CACNA1G, CADM1, CALCRL, CALHM6, CALM2, CAMK1, CAMK1D, CAMKK2, CAMP, CAMSAP1, CAMSAP2, CAMTA1, CAPG, CAPN7, CAPNS1, CAPNS2, CAPS, CARD6, CARS2, CASP9, CASQ1, CAVIN3, CBL, CC2D1A, CCDC122, CCDC146, CCDC163, CCDC17, CCDC174, CCDC186, CCDC34, CCDC40, CCDC51, CCDC57, CCDC71L, CCDC74A, CCDC74B, CCDC88A, CCDC88B, CCDC9, CCL17, CCL22, CCNA2, CCNB1, CCNL2, CCNT2, CCNYL1, CCR1, CCS, CD1A, CD1B, CD1C, CD1D, CD1E, CD24, CD274, CD2AP, CD300E, CD300LD, CD33, CD38, CD4, CD40, CD46, CD58, CD63, CD74, CD81, CD83, CD86, CDC16, CDC27, CDC34, CDC42BPB, CDC42EP1, CDC73, CDCA2, CDCA3, CDCA5, CDCA7L, CDH1, CDK10, CDK11B, CDK2AP1, CDK2AP2, CDK5, CDK5RAP2, CDKN2C, CDKN3, CDS1, CEACAM4, CEACAM8, CEBPD, CENPE, CENPF, CENPH, CENPM, CENPU, CENPV, CEP112, CEP131, CEP135, CEP15, CEP164, CEP19, CEP192, CEP55, CEP57L1, CERCAM, CERK, CETP, CFAP97, CHAF1A, CHCHD1, CHCHD7, CHD1, CHD2, CHD3, CHD6, CHEK2, CHI3L1, CHKA, CHML, CHMP5, CHN2, CHST14, CIAO2A, CIAPIN1, CIB1, CIITA, CITED4, CIZ1, CKAP2L, CKAP5, CKS1B, CKS2, CLCN4, CLDN18, CLDN7, CLEC10A, CLEC11A, CLEC14A, CLEC17A, CLEC4A, CLEC4E, CLEC9A, CLIC2, CLN6, CLNK, CLPP, CLPTM1L, CLSTN2, CLTA, CLTB, CMC2, CMIP, CMPK1, CMSS1, CMTM3, CMTM7, CMTM8, CNDP2, CNFN, CNIH4, CNOT9, CNTLN, COA3, COA6, COA8, COG2, COG3, COG7, COL8A2, COLGALT1, COMMD1, COMMD10, COMMD4, COMMD5, COMMD6, COMMD8, COMT, COPB2, COPRS, COPS5, COPS7B, COPS8, COQ4, COQ9, CORO1A, CORO1C, COTL1, COX15, COX18, COX5A, COX6B1, COX7B, CPLANE1, CPM, CPNE1, CPNE3, CPNE8, CPPED1, CPVL, CRACR2A, CRAT, CRCP, CREB3L2, CRIP2, CRISP3, CRLF3, CRYZL1, CSF1R, CSNK1D, CSNK1G2, CST3, CSTA, CSTB, CTDSPL, CTNNB1, CTNNBIP1, CTNND1, CTSB, CTSH, CTSZ, CUEDC1, CUL1, CUL4A, CUX1, CXCL16, CXCR4, CXorf38, CYB5R3, CYBA, CYBRD1, CYC1, CYP2F1, CYP2R1, CYP2S1, CYSLTR1, DACH1, DAGLA, DAGLB, DAPK1, DAPK2, DAZAP1, DBI, DBN1, DBNDD2, DBP, DCPH1, DCPS, DCTN6, DCXR, DDB2, DDI2, DDIT3, DDX28, DDX49, DDX52, DEK, DENND1B, DENND1C, DENND4B, DESI2, DET1, DEXI, DGKQ, DGUOK, DHRS4, DHRS7B, DHX16, DHX29, DHX58, DIPK2A, DLGAP5, DNAJB12, DNAJC1, DNAJC15, DNAJC18, DNAJC21, DNAJC30, DNASE2, DNPEP, DNPH1, DNTTIP2, DOCK2, DOCK4, DOCK8, DOK2, DOP1A, DPH7, DPY19L3, DPY19L4, DPYSL2, DRICH1, DSE, DST, DTX4, DUS2, DUSP10, DUSP18, DUSP22, DUSP23, DUSP28, DUSP3, DUSP4, DUSP7, DYM, DYNC1I2, DYNC2I1, DYNLL1, DYNLRB1, DYRK4, E2F8, EBPL, ECD, ECE1, ECI1, ECT2, EDEM2, EDRF1, EED, EEF1AKMT4, EEIG2, EHBP1L1, EI24, EIF1AD, EIF2AK4, EIF2B4, EIF2S3, EIF3B, EIF3C, EIF3J, EIF4A1, EIF4EBP1, EIF4ENIF1, EIF4G1, ELL2, ELMO1, ELMOD2, ELOA, ELOC, ELOF1, ELP1, ELP3, EMC10, EMILIN1, EMILIN2, EML6, EMP1, EMP2, ENDOG, ENDOV, ENG, ENHO, ENSA, ENTPD1, ENTPD5, ENTPD7, ENY2, EPHA2, EPHB3, EPM2A, EPSTI1, ERCC1, ERCC2, EREG, ERG, ERH, ERI2, ERICH1, ERLIN2, ERO1A, ERVV-2, ESAM, ESCO2, ESF1, ESPL1, ESRRA, ETFRF1, ETV5, ETV6, EVA1B, EXOC5, EXOSC1, EXOSC2, EXOSC6, EXOSC9, EZR, F11R, F8A1, FABP5, FADS3, FAHD2A, FAM114A2, FAM117B, FAM135A, FAM174A, FAM209B, FAM228A, FAM3A, FAM3B, FAM50A, FANCB, FANCI, FANCL, FAR2, FARP2, FBF1, FBLN1, FBXL15, FBXL5, FBXO34, FBXO42, FBXO43, FBXW12, FBXW4, FBXW5, FCER1A, FCER1G, FCGR2B, FCGRT, FCN1, FDXR, FES, FEZ2, FGD5, FGL2, FHIP1B, FHOD1, FIBP, FILIP1L, FKBP1A, FKBP1B, FKBP2, FKRP, FLOT2, FLVCR1, FLYWCH2, FMNL2, FNBP1, FNIP1, FOLR2, FOSB, FOSL1, FOXK2, FOXM1, FPR3, FRA10AC1, FRG2C, FRMD4B, FTSJ3, FUOM, FUZ, FZD2, G6PC3, GABARAPL1, GADD45A, GALNT1, GARIN1A, GAS2L1, GAS2L3, GATD1, GATD3, GBE1, GBGT1, GCA, GCN1, GDAP2, GDI2, GDPD5, GET1, GET3, GFI1, GGCX, GGPS1, GID8, GIT1, GK, GLA, GLB1, GLCE, GLG1, GLIPR1L2, GLT1D1, GMEB2, GMNN, GMPPA, GNA15, GNAO1, GNAS, GNB1L, GNB4, GNG2, GNMT, GNS, GOLGA2, GOLGA3, GOLGA8M, GOLGA8R, GOLGB1, GON4L, GOSR1, GPATCH1, GPD1L, GPHRB, GPI, GPN3, GPR107, GPR132, GPR137B, GPR157, GPR183, GPR3, GPR82, GPRC5C, GPSM2, GPT2, GPX1, GPX3, GPX4, GRAMD2B, GRAMD4, GRHL1, GRHPR, GRIK1, GRINA, GRN, GSDME, GSE1, GSN, GSS, GSTM3, GSTM4, GSTP1, GSTZ1, GTF2B, GTF2E1, GTF2F1, GTF3C3, GTF3C4, GTF3C6, GUK1, H1-1, H1-10, H1-2, H1-3, H1-4, H1-5, H2AC12, H2AC21, H2AX, H2AZ1, H2AZ2, H2BC9, H3C13, H3C3, H4C3, HACD4, HACL1, HADHB, HAUS1, HAUS8, HAVCR2, HBEGF, HCFC1R1, HCFC2, HCK, HCLS1, HDAC6, HDGFL3, HDLBP, HEBP1, HEBP2, HECTD4, HELQ, HERPUD1, HESX1, HEXB, HIGD2A, HINT1, HIP1, HIPK3, HIRIP3, HJURP, HLA-C, HLA-DMA, HLA-DMB, HLA-DPA1, HLA-DRA, HLA-DRB4, HMGB1, HMGB3, HMGN2, HMGN5, HMGXB4, HMOX1, HMOX2, HNRNPA0, HNRNPA1, HNRNPA1L2, HNRNPA1L3, HNRNPA3, HNRNPH3, HOOK2, HOOK3, HRH2, HS6ST1, HSD17B12, HSD17B13, HSD17B7, HSFX3, HSP90AB1, HSPA13, HSPA2, HSPA8, HSPB1, HSPH1, HTATSF1, HTR3A, HYLS1, IAH1, IDH3A, IDO1, IDUA, IER2, IER5, IFI30, IFNLR1, IFT20, IFT52, IGF1R, IGFN1, IGSF8, IL17RC, IL18, IL19, IMMT, IMP4, IMPDH2, INCENP, INIP, INO80C, INPP5K, INSIG1, INSIG2, IPO8, IQCE, IRAK3, IRF2BP1, IRF3, IRF4, IRF8, ISCA2, ISG15, ISOC2, ITCH, ITGAE, ITGAL, ITGAV, ITGB1BP1, ITGB5, ITM2C, ITPR2, ITPRIP, IVNS1ABP, JAZF1, JHY, JOSD2, JPT2, JUNB, JUND, KANSL1, KANTR, KAT2A, KCNC4, KCNK10, KCNK17, KCNK6, KCNMB1, KCNN4, KCP, KCTD12, KCTD17, KCTD2, KDELR1, KDM3A, KDM5A, KDM5B, KDM7A, KDSR, KGD4, KIAA0930, KIAA1328, KIF11, KIF2C, KIF3B, KIF5B, KIFAP3, KLF4, KLF5, KLF6, KLF8, KLHDC10, KLHDC4, KLHL12, KLHL9, KMT2D, KMT2E, KNL1, KNTC1, KPNA2, KPNA6, KPNB1, LACTB, LAGE3, LAIR1, LAMP3, LAMTOR2, LAMTOR4, LAP3, LARP1B, LCAT, LCN2, LCP2, LDAH, LDLRAD3, LDLRAD4, LGALS1, LGALS2, LGALS3, LGMN, LILRB1, LIMA1, LIN7A, LKAAEAR1, LMAN2L, LMF2, LMLN, LMNA, LMO7, LOC102724197, LPAR1, LPAR5, LPP, LRP12, LRPPRC, LRRC14, LRRC25, LRRC37A, LRRC42, LRRC57, LRRFIP1, LRRTM2, LRWD1, LSM14A, LSM4, LTF, LTO1, LUZP1, LY75, LY86, LYL1, LYPLA2, LYPLAL1, LYRM4, MACF1, MACROH2A1, MAD2L2, MAFF, MAFG, MAGEF1, MAGOHB, MAML2, MAN2A2, MAP10, MAP1LC3A, MAP2K7, MAP3K11, MAP3K13, MAP3K20, MAP3K6, MAP4K3, MAP7D1, MAP7D3, MAPK3, MAPK8, MAPK8IP3, MAPKAP1, MASTL, MATCAP1, MBD2, MBIP, MCEMP1, MCM3AP, MCM5, MCOLN2, MCTP1, MDH1, MED11, MED12, MED20, MED4, MED7, MED8, MEGF6, MEN1, MESD, METTL21A, METTL5, MFN2, MGAT1, MGST2, MGST3, MICAL1, MIER1, MIER2, MIF4GD, MIIP, MIMS2, MINDY3, MIOS, MIS18A, MKI67, MLF1, MLF2, MLH1, MMP12, MMP8, MNDA, MOB2, MOCOS, MOCS3, MORC3, MORN2, MOSPD3, MPC2, MPDU1, MPHOSPH9, MPST, MPV17L2, MPZL1, MPZL3, MRC2, MRM3, MRPL2, MRPL20, MRPL21, MRPL22, MRPL33, MRPL4, MRPL41, MRPL48, MRPL54, MRPL57, MRPS23, MRPS26, MRPS6, MRPS7, MS4A4A, MS4A4E, MS4A6A, MS4A7, MSRB3, MT-ATP6, MT-CO2, MT-ND1, MT-ND4, MT-ND6, MT2A, MTA2, MTCH2, MTCL2, MTDH, MTF1, MTFMT, MTFR2, MTG2, MTHFR, MTMR3, MTMR6, MTMR9, MTNAP1, MTPN, MTR, MTX2, MUTYH, MVB12B, MX2, MXD4, MYBL2, MYCL, MYEF2, MYG1, MYH9, MYL5, MYL6, MYO9B, MYOF, MZF1, MZT2A, MZT2B, NAA20, NAA35, NAAA, NACC2, NAGA, NAGK, NAGPA, NAP1L1, NAV1, NBDY, NBEAL2, NBPF12, NBPF14, NBPF26, NBR1, NCAPD2, NCAPD3, NCAPH, NCEH1, NCF4, NCK1, NCKAP1L, NCKAP5, NCKIPSD, NDC80, NDFIP1, NDRG1, NDUFA11, NDUFA2, NDUFAF3, NDUFAF8, NDUFB10, NDUFS6, NDUFS7, NECAB1, NECAP1, NEK2, NEK3, NENF, NET1, NETO2, NEURL1B, NFAM1, NFATC2, NFATC2IP, NFE2L1, NFKBIB, NFKBID, NFKBIE, NFKBIZ, NFRKB, NFYA, NFYB, NFYC, NHP2, NHSL1, NHSL2, NID1, NIF3L1, NIPAL3, NIPBL, NISCH, NKIRAS1, NLRC5, NLRP3, NMD3, NME1, NME8, NMNAT1, NMNAT3, NOC2L, NOL7, NOP10, NOPCHAP1, NOTCH1, NPC1, NPC2, NPEPPS, NPIPB15, NPIPB6, NPIPB9, NPLOC4, NPM3, NQO1, NQO2, NR4A1, NR4A2, NR4A3, NR6A1, NRROS, NSD2, NSMCE2, NT5DC1, NTHL1, NUBP2, NUCKS1, NUDT1, NUDT16, NUDT5, NUDT8, NUP155, NUP214, NUSAP1, NUTF2, OAS3, OAT, OAZ1, OCIAD1, ODF2, OGFOD3, OGFRL1, OPA3, OPHN1, OR2B11, ORC6, ORM2, OSBPL11, OSBPL3, OSBPL8, OSCAR, OSCP1, OSER1, OSGEP, OTUD4, OTUD5, OTULIN, OXCT2, OXSM, OXSR1, P2RX1, P2RX4, P2RY1, P2RY13, P2RY2, P2RY6, P3H1, P3H2, PAAF1, PABPC1, PABPC4, PACS1, PACS2, PACSIN2, PAICS, PAK1IP1, PAK3, PALB2, PALD1, PALLD, PAQR3, PAQR7, PARD6A, PARL, PARM1, PARP3, PARVG, PASK, PAWR, PBLD, PBRM1, PCARE, PCBP2, PCCA, PCGF1, PCGF3, PCGF6, PCP4L1, PDCD10, PDCD2L, PDCD7, PDE4B, PDE4DIP, PDE8A, PDLIM1, PDLIM5, PDS5B, PDXP, PDZD8, PEA15, PEDS1, PEF1, PELO, PER1, PER2, PEX39, PFDN2, PFDN6, PFN1, PFN2, PGAP6, PGK1, PGLS, PGP, PGRMC1, PHACTR1, PHAF1, PHF19, PHF20, PHF5A, PHF8, PHLDB3, PHTF1, PIDD1, PIGN, PIGO, PIGT, PIK3AP1, PIK3R5, PILRA, PIM3, PIN4, PITHD1, PITRM1, PKIB, PKM, PKMYT1, PKP2, PKP4, PLA2G15, PLA2G4A, PLAA, PLAU, PLAUR, PLB1, PLBD1, PLBD2, PLCB1, PLD3, PLD4, PLEK2, PLEKHA7, PLEKHB2, PLEKHG7, PLEKHJ1, PLEKHM2, PLEKHM3, PLEKHO1, PLEKHO2, PLET1, PLK2, PLK3, PLK4, PLP2, PLS1, PLSCR1, PLTP, PLVAP, PLXDC2, PLXNA3, PMM1, PMP22, PNMA1, PNP, PNPLA6, POC1A, POFUT1, POGK, POLA1, POLE, POLE4, POLK, POLL, POLR1B, POLR1D, POLR1F, POLR2F, POLR2I, POLR2L, POLR3G, POMGNT1, POMK, PON2, POP1, POP4, POP7, POR, PPA1, PPIA, PPIF, PPIL2, PPM1J, PPP1R14A, PPP1R14B, PPP1R15B, PPP1R26, PPP2CA, PPP2R2A, PPP3R1, PPP4C, PPP4R2, PPP6R1, PPT1, PRAP1, PRDX5, PRDX6, PRELID2, PREP, PRKAR2B, PRKCG, PRKCI, PRKDC, PRMT2IP, PROSER1, PRPF4, PRR11, PRSS36, PRXL2C, PSAP, PSD4, PSMA1, PSMA2, PSMA4, PSMB1, PSMD11, PSME3, PSME4, PSMG2, PTGFRN, PTGR1, PTK2B, PTMA, PTMS, PTPA, PTPN12, PTPN23, PTPRE, PTPRJ, PTRH2, PTTG1, PWP1, PXMP2, PXN, PYGB, PYM1, QPRT, QRICH1, QTRT2, R3HCC1, R3HDM2, R3HDM4, RAB11FIP1, RAB11FIP4, RAB20, RAB27A, RAB29, RAB2A, RAB2B, RAB31, RAB32, RAB33A, RAB34, RAB39A, RAB39B, RAB5B, RABL3, RABL6, RAC1, RACGAP1, RACK1, RAD18, RAD52, RAE1, RAI1, RALA, RALGAPA1, RAMP1, RAN, RAP1A, RAP1GDS1, RAPGEF2, RASGEF1B, RASIP1, RASSF4, RASSF7, RAVER2, RBCK1, RBM22, RBM33, RBM42, RBM8A, RBMX2, RBPJ, RBX1, RCC1L, RCHY1, RCOR1, RDH14, REEP3, REEP5, RELB, RELL1, REPIN1, RETN, RETSAT, RFPL4A, RFPL4AL1, RGCC, RGS1, RGS10, RGS12, RHEB, RHOB, RHOG, RHOQ, RHOXF2, RHPN1, RIOX2, RIPOR1, RIT1, RMP64, RNASE6, RNASEH2C, RNF130, RNF181, RNF24, RNF7, RNF8, RNPEP, RNPEPL1, ROBO1, ROGDI, RPAIN, RPL13, RPL21, RPL26L1, RPL7A, RPL8, RPLP0, RPLP1, RPRD1B, RPS13, RPS15A, RPS24, RPS28, RPS6KA2, RPS6KA4, RPS6KC1, RPSA, RREB1, RRM2, RRM2B, RRP36, RRP7A, RRP8, RSKR, RTN1, RTN4, RUBCNL, RUFY3, RUNDC3B, RUNX1, RUVBL1, S100A10, S100A11, S100A12, S100A4, S100A6, S100A8, S100B, S1PR2, SAC3D1, SAMD1, SAMD8, SAMHD1, SAMTOR, SAP18, SART1, SART3, SAT1, SAT2, SAXO1, SAYSD1, SCAF4, SCAMP4, SCAND1, SCD5, SCFD1, SCGB3A2, SCMH1, SCN1B, SCN5A, SCN9A, SCRN1, SDF2, SDS, SDSL, SEC13, SEC14L1, SEC16A, SEC31A, SEC31B, SEC61A1, SEC63, SEL1L3, SELENOH, SELENON, SELENOW, SEM1, SEMA4A, SEMA4B, SEMA4D, SENP1, SEPTIN11, SEPTIN6, SERAC1, SERHL2, SERPINB6, SERPINB9, SERPINF1, SERTAD1, SET, SETD2, SETD7, SETD9, SETMAR, SFPQ, SFR1, SFXN3, SFXN5, SGK1, SGK3, SGSM2, SH2B2, SH3BGRL3, SH3GLB1, SH3RF2, SH3TC1, SHISA5, SHMT1, SIGLEC10, SIGLEC14, SIK1, SIL1, SIN3A, SIRAL2, SIVA1, SKA2, SLAMF8, SLAMF9, SLC12A3, SLC12A6, SLC15A3, SLC16A3, SLC16A5, SLC19A1, SLC1A4, SLC22A23, SLC25A1, SLC25A10, SLC25A12, SLC25A25, SLC25A29, SLC25A3, SLC25A35, SLC2A4RG, SLC2A9, SLC31A2, SLC35A4, SLC35B1, SLC35B4, SLC35C1, SLC35D1, SLC35F2, SLC37A1, SLC38A12, SLC38A7, SLC39A10, SLC39A13, SLC39A3, SLC40A1, SLC41A2, SLC43A2, SLC44A1, SLC44A2, SLC48A1, SLC4A7, SLC4A8, SLC50A1, SLC7A1, SLC8A1, SLC8B1, SLC9A8, SLCO5A1, SLFN11, SMARCC1, SMARCD2, SMARCE1, SMC1A, SMC2, SMCO4, SMIM12, SMIM19, SMIM29, SMIM30, SMIM8, SMTN, SMU1, SMUG1, SMYD2, SNAP29, SNF8, SNRNP35, SNRPD3, SNX10, SNX18, SNX20, SNX25, SNX3, SNX8, SNX9, SOX4, SPATA21, SPATS2, SPATS2L, SPDL1, SPDYE18, SPDYE2, SPDYE21, SPDYE2B, SPECC1, SPG21, SPIB, SPIDR, SPINT2, SPMIP2, SPMIP3, SPN, SPNS3, SPPL2A, SPRY1, SPTLC2, SQOR, SRA1, SRBD1, SRF, SRGAP2B, SRP72, SRSF3, SSBP4, SSR3, ST14, ST3GAL4, ST3GAL6, ST8SIA4, STAB1, STAC3, STAM, STAMBP, STARD9, STEEP1, STK11IP, STK16, STMN1, STOM, STRAP, STRIP1, STRN4, STX5, STX6, STXBP5, STYXL1, SUDS3, SULF2, SULT1A1, SULT1A4, SUMF1, SUPT3H, SUSD1, SUSD3, SUZ12, SVBP, SYK, SYNE3, SYNGR2, SYNJ1, SYT1, TAB2, TAB3, TACC1, TACSTD2, TADA2B, TAF1, TAFA2, TAGLN2, TAMALIN, TANGO2, TAOK3, TAP2, TARBP1, TBC1D10B, TBC1D12, TBC1D15, TBC1D16, TBC1D24, TBC1D2B, TBC1D9, TBCA, TBCB, TBL2, TBL3, TBXAS1, TCEAL3, TCEAL4, TCIRG1, TCN1, TCTN3, TDRD10, TEDC1, TENT5C, TEPSIN, TES, TEX30, TFB1M, TFDP1, TFEC, TFF3, TFRC, TGFBI, TGFBR1, TGIF1, THEMIS2, THNSL1, THUMPD3, TICRR, TIGAR, TIGD2, TIMM10, TIMM13, TIMM17B, TIMM23, TIMP1, TIPARP, TIPE1, TJAP1, TK1, TK2, TLR4, TLR7, TMA16, TMCC3, TMCO1, TMED3, TMED9, TMEM106A, TMEM107, TMEM109, TMEM125, TMEM129, TMEM131, TMEM134, TMEM14A, TMEM14B, TMEM167A, TMEM167B, TMEM170B, TMEM176A, TMEM176B, TMEM179B, TMEM184B, TMEM191C, TMEM216, TMEM217, TMEM218, TMEM219, TMEM245, TMEM273, TMEM39B, TMEM43, TMEM59, TMEM68, TMEM70, TMEM97, TMSB10, TMSB4X, TMT1A, TMX1, TNFRSF10B, TNFRSF10D, TNFSF11, TNFSF12, TNFSF13, TNFSF9, TNPO1, TNRC18, TNS3, TOE1, TOLLIP, TOMM34, TOP2A, TOP2B, TP53BP2, TPGS1, TPI1, TPMT, TPP1, TPPP3, TPT1, TPX2, TRAF3, TRAF6, TRAPPC2L, TRDMT1, TREM1, TRIM44, TRIM47, TRIO, TRIP10, TRIR, TRMT13, TRNP1, TROAP, TRPC6, TRPM4, TRPV1, TRPV2, TSC22D4, TSPAN33, TSPAN4, TSPO, TSPOAP1, TSR3, TSSC4, TTC8, TTL, TTLL3, TUBA1A, TUBA1C, TUBB2A, TUBB4B, TUBB6, TUBD1, TUBG1, TUBGCP2, TUBGCP3, TUG1, TVP23A, TWF1, TWF2, TXN2, TXNDC11, TXNDC17, TXNL4A, TXNRD2, TYK2, TYROBP, TYSND1, UBA1, UBE2C, UBE2E1, UBE2H, UBE2I, UBE2J1, UBE2K, UBE2Q1, UBE2Q2, UBE2S, UBFD1, UBL5, UBL7, UBQLN1, UBQLN2, UBR3, UBR4, UBXN10, UFD1, ULK1, UNC119, UNC13B, UNC50, UPK3A, UQCC1, UQCC2, UQCRC2, UQCRFS1, USF2, USP1, USP13, USP16, USP38, USP7, UTP14A, UTP6, UTS2B, VAMP3, VAMP5, VAMP8, VANGL1, VAV3, VCL, VCPIP1, VDR, VEGFB, VEZF1, VEZT, VIM, VMO1, VPS13B, VPS13D, VPS16, VPS18, VPS26B, VPS33B, VPS35, VPS37C, VPS39, VPS41, VRK2, VRK3, VSIG10L, VTI1B, WAC, WASHC1, WASHC2A, WASHC3, WBP11, WBP2, WBP2NL, WDFY1, WDFY4, WDR36, WDR62, WFIKKN1, WNT2B, WRNIP1, WSB1, WSB2, WWC2, WWP2, XCR1, XPNPEP3, XXYLT1, YBEY, YBX1, YIF1A, YIF1B, YIPF3, YIPF5, YIPF6, YKT6, YTHDF2, YWHAH, YWHAQ, ZBED3, ZBTB10, ZBTB35, ZBTB43, ZBTB44, ZBTB46, ZBTB5, ZC3H12D, ZCCHC2, ZCRB1, ZCWPW1, ZDHHC1, ZDHHC5, ZFAND2B, ZFP3, ZFTRAF1, ZFYVE1, ZFYVE19, ZFYVE26, ZGLP1, ZMAT2, ZMAT3, ZMYND8, ZNF106, ZNF154, ZNF182, ZNF205, ZNF207, ZNF236, ZNF257, ZNF263, ZNF266, ZNF277, ZNF282, ZNF292, ZNF331, ZNF350, ZNF366, ZNF37A, ZNF407, ZNF41, ZNF440, ZNF487, ZNF490, ZNF511, ZNF516, ZNF543, ZNF544, ZNF551, ZNF555, ZNF562, ZNF575, ZNF581, ZNF592, ZNF627, ZNF646, ZNF662, ZNF677, ZNF691, ZNF706, ZNF714, ZNF738, ZNF746, ZNF777, ZNF799, ZNF823, ZNF846, ZNG1E, ZNRD2, ZRSR2, ZSWIM4, ZWINT, ZZEF1
Column: NIHMS1624031-supplement-1624031_Supp_Tab4.xlsx-Cluster_51_SS2-Myeloid_Dendritic_Type_2
Caption: SCN7A and glutamate receptor GRIA1 suggest alveolar fibroblasts are excitable cells with glutamatergic input (**Supplementary Table 4**)

Paper: PMC7704697 (part 27 of 30)
